Paper: PMC12377023
Gene lists read by software from the paper's tables and supplementary files (Rummagene). Names were converted to human gene symbols, whatever the organism studied; row order is not kept.

Column: RA-015-D5RA00540J.nxml-Table_1-Gene
Genes (5): SPP1, SOX9, COL2A1, RUNX2, ACAN
